Source: Rummagene, which extracts columns of genes from supplementary tables. Genes are given as human symbols even where the study used another organism, and not in the table's order.

Genes (6): TNFRSF25, HAVCR2, CD40, MRC1, CD44, VSIR
Column: falgy-06-1614277.nxml-Table_1-Receptor

Paper: PMC12307340
